Gene lists read by software from the paper's tables and supplementary files (Rummagene). Names were converted to human gene symbols, whatever the organism studied; row order is not kept.

Genes (5): TANGO2, NDUFS4, AMPD1, ACADS, MTFMT
Column: mmc2.docx-1-GENE

Paper: PMC11421287
